Paper: PMC4992944
Source: Rummagene, which extracts columns of genes from supplementary tables. Genes are given as human symbols even where the study used another organism, and not in the table's order.

Column: fonc-06-00187.nxml--Unnamed_0
Caption: hematopoietic stem and progenitor cells [HSPC; reviewed by Dick and Lapidot; Doulatov et al. (**1**]  Examples of somatic mutations identified in AML and MDSFLT3N-Ras, K-RasJAK2CBLCEBP αRUNX1TET2IDH1/2DNMT3AASXL1EZH2U2AF1SF3B1SRSF2ZRSR2CDKN2A/BTP53WT1SMC1ANPM1
Genes (12): PHF6, EZH2, JAK2, RUNX1, ASXL1, SF3B1, WT1, IKZF1, DNMT3A, TP53, NPM1, SRSF2

Column: fonc-06-00187.nxml--AML
Genes (17): U2AF1, WT1, RUNX1, TET2, ASXL1, EZH2, FLT3, CBL, ZRSR2, SF3B1, JAK2, SMC1A, SRSF2, DNMT3A, CEBPA, TP53, NPM1
